Source: Rummagene, which extracts columns of genes from supplementary tables. Genes are given as human symbols even where the study used another organism, and not in the table's order.

Genes (85): AKAP17A, ALS2, AP1B1, AP1G1, AP1M1, ATG2A, ATG9A, BCL11A, BCL11B, CEBPA, CRACR2A, CREBBP, DHCR24, DOCK2, DSP, DUSP1, EIF4E2, EIF4G1, EIF4G3, ELMO1, EP300, ERBB3, ERCC2, ERCC6, FBXW7, FN1, FNTB, GBF1, GCLC, GCLM, IFI30, IGBP1, IL6ST, IRAK3, IRAK4, ITGA2, ITGA9, ITGB1, ITGB6, JAG2, KLC1, KPNA4, LCK, MAPK3, MCM3AP, MEF2C, MPZL2, MSRA, NDUFS2, NEDD4L, NELFA, NKAP, NUP133, NUP210, OXSR1, PACS1, PATZ1, PIAS1, PIK3C3, PIK3CD, PIK3CG, PIK3R1, PKNOX1, PPM1B, PREX1, RB1CC1, RGS1, RUNX3, SIRT1, SLC25A6, SPEN, SRCAP, STAT1, STAT4, STAT5B, TAF5, TAT, TPR, TSPAN7, UBE2E1, UCKL1, ULK1, VAV3, XPO1, ZFP36L1
Column: 41598_2018_36342_MOESM2_ESM.xlsx-S_table_2-Unnamed_6
Caption: were enriched in 9 GO terms, including ‘GO:0000045; autophagic vacuole assembly’ (p = 0.031353), ‘GO:000**2**  Supplementary table 2

Paper: PMC6305387
